Paper: PMC4754044
Source: Rummagene, which extracts columns of genes from supplementary tables. Genes are given as human symbols even where the study used another organism, and not in the table's order.

Column: supp_ddv620_ddv620supp_table10.xlsx-Supplemental_Table_6-Gene
Caption: Supplementary Data
Genes (2055): A2M, AADACL2, AAK1, AARS1, ABCA12, ABCA13, ABCA2, ABCA3, ABCB9, ABCD3, ABCG1, ABCG4, ABHD12, ABI1, ABI3BP, ABLIM1, ABR, ACACB, ACBD5, ACCSL, ACD, ACLY, ACO1, ACO2, ACP1, ACP2, ACRBP, ACSL3, ACSL5, ACSL6, ACTN1, ACTN2, ACTN4, ACTR1B, ADA2, ADAM18, ADAM22, ADAM33, ADAMTS1, ADAMTS10, ADAMTS3, ADAMTS6, ADAMTS7, ADAMTSL3, ADAP1, ADCY1, ADCY5, ADCY7, ADD1, ADD2, ADD3, ADGRB1, ADGRB2, ADGRB3, ADGRE1, ADGRE3, ADGRF4, ADGRG5, ADGRL1, ADGRL2, ADGRL3, ADGRV1, ADNP, ADPRS, AFDN, AFF3, AFF4, AFG2A, AGAP1, AGAP2, AGAP3, AGK, AGPAT3, AGRN, AGTPBP1, AHDC1, AHNAK, AHNAK2, AK1, AK5, AK9, AKAP6, AKAP9, AKR1A1, AKR7A2, AKT1, ALAS1, ALCAM, ALDH16A1, ALDH1L2, ALDH2, ALDH3B2, ALDH5A1, ALDH7A1, ALDOA, ALDOC, ALK, ALMS1, ALOX15, ALS2, ALS2CL, AMBRA1, AMPH, AMY2B, AMZ1, ANAPC5, ANK1, ANK2, ANK3, ANKFY1, ANKRD11, ANKRD17, ANKRD22, ANKRD44, ANKRD50, ANKRD52, ANKS1B, ANO5, ANO9, ANP32E, ANTXR1, ANXA1, ANXA2, ANXA5, ANXA6, AOX1, AP1B1, AP2A2, AP2B1, AP3B1, AP3B2, AP3D1, APAF1, APBA1, APBB1, APC, APC2, APLP1, APOC3, APOL2, APOL5, APP, AQP4, ARAP1, ARAP2, ARF3, ARFGEF1, ARFGEF2, ARFGEF3, ARHGAP1, ARHGAP20, ARHGAP21, ARHGAP30, ARHGAP32, ARHGAP35, ARHGAP45, ARHGEF10, ARHGEF10L, ARHGEF11, ARHGEF12, ARHGEF15, ARHGEF17, ARHGEF2, ARHGEF38, ARHGEF4, ARHGEF7, ARID1B, ARID2, ARL6IP4, ARMC9, ARNT2, ARPP21, ARRB1, ARRDC1, ARVCF, AS3MT, ASAH2, ASAP1, ASB14, ASH1L, ASTL, ASXL1, ATF7IP, ATG13, ATG2A, ATG2B, ATG9A, ATIC, ATMIN, ATN1, ATP10D, ATP12A, ATP13A2, ATP1A2, ATP1A3, ATP1B2, ATP2A2, ATP2B1, ATP2B2, ATP2B4, ATP5F1A, ATP5F1B, ATP5PO, ATP6V0A1, ATP6V1B2, ATP6V1D, ATP6V1E1, ATP6V1H, ATP8A1, ATP9A, ATPAF2, ATXN1, ATXN7, AUTS2, AXL, B3GAT1, BAG3, BAIAP2, BAP1, BASP1, BAZ2A, BCAN, BCAT1, BCHE, BCL11B, BCL9L, BCR, BEND3, BEST3, BIN1, BIRC6, BLTP1, BLTP2, BLTP3B, BLVRB, BMP1, BMPR2, BORCS7, BPTF, BRCA2, BRD1, BRD4, BRINP2, BRSK2, BRWD1, BSN, C12orf42, C15orf40, C1QC, C2CD2L, C2CD3, C2CD5, C2orf42, C2orf69, C3, C3orf49, CA10, CA14, CA4, CABIN1, CACHD1, CACNA1A, CACNA1B, CACNA1C, CACNA1D, CACNA1E, CACNA1G, CACNA1H, CACNA1I, CACNA1S, CACNA2D1, CACNA2D2, CACNA2D3, CACNA2D4, CACNB2, CACNB3, CACNG1, CACNG5, CACNG6, CAD, CADPS, CAMK2A, CAMK2D, CAMK4, CAMKK1, CAMKK2, CAMSAP1, CAMTA1, CAMTA2, CAND1, CANX, CAP1, CAP2, CAPG, CAPN10, CAPN14, CAPN15, CAPN5, CAPN9, CAPZA1, CAPZA2, CAPZB, CARD6, CASKIN1, CASP4, CATSPERG, CBR1, CBR4, CBX8, CC2D1A, CCAR2, CCDC136, CCDC137, CCDC14, CCDC15, CCDC18, CCDC30, CCDC39, CCDC47, CCNT1, CCT2, CCT3, CCT5, CCT7, CCT8, CD14, CD163, CD163L1, CD46, CDC25C, CDC42BPA, CDC42BPB, CDCA7L, CDH13, CDH2, CDH5, CDK17, CDK2AP1, CDX2, CEACAM18, CELF2, CELSR2, CELSR3, CENATAC, CENPM, CENPT, CEP164, CEP170, CEP170B, CEP290, CEP350, CERK, CERT1, CES4A, CFAP251, CFAP61, CFAP65, CFL1, CGNL1, CHADL, CHAMP1, CHCHD6, CHD1, CHD3, CHD4, CHD5, CHD6, CHD7, CHD8, CHN1, CHN2, CHRM4, CHRNA3, CHRNA5, CHRNB4, CHRND, CHSY1, CIAO1, CIART, CIC, CILP2, CISH, CIT, CKAP4, CKAP5, CLASP1, CLASP2, CLCA2, CLCN1, CLCN3, CLCN7, CLEC16A, CLEC3A, CLIC5, CLIP3, CLNS1A, CLP1, CLPX, CLRN3, CLSPN, CLSTN1, CLTC, CLU, CNGA3, CNGB1, CNNM2, CNNM3, CNOT1, CNOT3, CNOT4, CNOT6, CNP, CNST, CNTN1, CNTN2, CNTN3, CNTN4, CNTNAP1, COBL, COG7, COL12A1, COL15A1, COL25A1, COL27A1, COL3A1, COL6A2, COLEC12, COPG1, COX5B, COX7A2L, COXFA4L2, CPA4, CPE, CPT1C, CPZ, CR1L, CREB3L1, CREBBP, CRMP1, CRTAC1, CRTC1, CRYAB, CRYM, CSAD, CSDE1, CSMD1, CSMD2, CSPG4, CST9, CSTA, CSTF2T, CTNNA1, CTNNA2, CTNNB1, CTNND1, CTNND2, CTRL, CTTNBP2, CUBN, CUL9, CUX1, CUX2, CUZD1, CYFIP1, CYFIP2, CYP17A1, CYP26B1, CYP2D6, CYP4F12, CYP4F3, CYRIA, DAB2, DAB2IP, DAG1, DAGLA, DAGLB, DAPK1, DBNL, DBR1, DCAF11, DCAF4, DCAF4L2, DCAF5, DCAF6, DCHS2, DCLK1, DCST1, DCTN1, DCTN2, DDB1, DDHD2, DDN, DDR2, DDX1, DDX10, DDX20, DDX24, DDX28, DEAF1, DENND10, DENND5A, DENND5B, DEPDC7, DGCR2, DGKH, DGKI, DGKZ, DHX30, DHX8, DICER1, DIP2A, DIP2B, DIP2C, DISC1, DISP2, DLAT, DLC1, DLD, DLEC1, DLG1, DLG2, DLG4, DLG5, DLGAP1, DLGAP2, DLGAP4, DLL1, DLL4, DLST, DMWD, DMXL2, DNAH1, DNAH10, DNAH11, DNAH17, DNAH2, DNAH5, DNAH9, DNAJB6, DNAJB9, DNAJC13, DNAJC6, DNASE1L2, DNM1, DNM2, DNM3, DNMT3A, DOC2A, DOCK10, DOCK3, DOCK4, DOCK9, DOP1A, DOP1B, DORIP1, DOT1L, DPEP2, DPEP3, DPP3, DPP4, DPP8, DPYD, DPYSL2, DPYSL3, DRC3, DRD2, DRG2, DSCAM, DSCAML1, DST, DTNA, DUOXA1, DUS1L, DUS2, DVL1, DYNC1H1, DYNC1I1, DYNLRB2, DYRK1A, ECM2, EDC4, EDEM2, EEF1D, EEF2K, EFCAB5, EFCAB6, EFHD1, EFR3A, EGFL7, EGFR, EGR1, EHD1, EHD2, EHD3, EHMT1, EIF4ENIF1, EIF4G1, EIF4G3, EIF5, ELAPOR1, ELFN2, ELP1, EMC1, EML2, EML6, ENC1, ENO1, ENPP2, ENPP6, EP300, EP400, EPB41, EPB41L1, EPB41L3, EPC1, EPC2, EPHA1, EPHA2, EPHA4, EPHB2, EPHX2, EPN1, EPPK1, EPRS1, EPS15L1, EPYC, ERBB2, ERC1, ERC2, ESAM, ESCO2, ESPN, ESR2, ESRP2, ESS2, ETFB, ETHE1, EVC2, EVL, EXD3, EXOC2, EXOC3, EXOC4, EXOC8, EXTL1, EXTL3, EZR, F2, FADS2, FAM120B, FAM13C, FAM171B, FAM177B, FAM3D, FAM53C, FAM81A, FANCL, FARP1, FARSA, FARSB, FASN, FASTKD5, FAT1, FAT2, FAT3, FAT4, FBH1, FBN1, FBXL18, FBXL6, FBXO10, FBXO31, FBXO39, FBXO41, FBXO7, FBXW9, FCGBP, FCHO1, FCRL6, FES, FGD3, FGF22, FHDC1, FHIP1B, FHIP2A, FHIP2B, FIMP1, FLG, FLOT2, FMN2, FMNL2, FMNL3, FN1, FN3KRP, FOXK2, FOXP1, FOXRED1, FREM3, FRY, FRYL, FSD1, FSD1L, FTH1, FURIN, FXR1, FYN, GABBR2, GAK, GALNT10, GALNT17, GALNT9, GAP43, GAPDH, GARNL3, GAS7, GATAD2A, GBF1, GCN1, GDI2, GDPD3, GDPD5, GFAP, GFOD2, GFRA3, GIGYF2, GIMAP8, GIT1, GJA10, GLI2, GLI3, GLMN, GLT8D1, GLUL, GNA13, GNAO1, GNAS, GNB2, GNB4, GNB5, GNL3, GNPAT, GNRHR, GOLGA3, GOLGA4, GOT1, GPAM, GPC5, GPI, GPR139, GPR146, GPR153, GPR158, GPR162, GPR84, GPRC5B, GPRIN1, GPRIN3, GRAMD1B, GRB14, GRIA1, GRID2, GRIK3, GRIK5, GRIN1, GRIN2A, GRIN2B, GRM3, GRM5, GRM7, GSDME, GSK3B, GSN, GSTM3, GTF2IRD1, GTF3C1, GTPBP8, GXYLT2, HACL2, HADHA, HADHB, HAPLN2, HARBI1, HARS1, HARS2, HAUS6, HAUS8, HCK, HDAC4, HDAC5, HDAC9, HDLBP, HEATR5B, HECTD1, HERC1, HERC2, HIPK1, HIPK2, HIPK3, HIRIP3, HIVEP1, HIVEP2, HIVEP3, HK1, HMGCR, HMGXB3, HOMER1, HPF1, HPS3, HSD17B4, HSP90AA1, HSPA12A, HSPA4, HSPA4L, HSPA9, HSPD1, HSPH1, HTATIP2, HTR2A, HTR7, HTT, HYKK, ICA1, IDH2, IFIH1, IFNAR2, IFT140, IFT81, IGFL2, IGSF22, IGSF8, IGSF9B, IK, IKBIP, IL20RB, IL36B, IMMP2L, IMMT, INA, INCENP, INO80, INO80E, INPP4A, INPP5A, INPP5B, INSRR, INTS1, INTS10, IPO4, IPO5, IQCE, IQGAP2, IQGAP3, IQSEC1, IQSEC3, IQUB, IREB2, IRF2BPL, IRGQ, IRS1, IRS2, ITGA5, ITGA6, ITGA7, ITGB3, ITIH1, ITIH3, ITIH4, ITM2B, ITPR1, ITSN1, ITSN2, JAK1, JARID2, JCAD, JMJD1C, JMJD7, JMJD7-PLA2G4B, JPH3, JPH4, JUP, KALRN, KANK1, KATNAL2, KCNB1, KCNC3, KCND2, KCNH1, KCNH6, KCNH7, KCNJ13, KCNMA1, KCNQ2, KCNQ3, KCNQ5, KCNS1, KCNS3, KCNT1, KCNT2, KCTD8, KDM1B, KDM2B, KDM3B, KDM4A, KDM4B, KDM6B, KIAA0232, KIAA1217, KIAA1549, KIF13B, KIF14, KIF18A, KIF1A, KIF1B, KIF20B, KIF21A, KIF21B, KIF2A, KIF3C, KIF5A, KIF5B, KIFC2, KIRREL2, KIRREL3, KLC1, KLC2, KLF12, KLHDC1, KLHL17, KLHL22, KMT2A, KMT2C, KMT2E, KMT5B, KNDC1, KRT15, KRT20, KRT27, KRT32, KRT80, KRT82, KRTAP13-4, KXD1, L1TD1, L3MBTL1, L3MBTL2, LAMA1, LAMA2, LAMA4, LAMB2, LAMB3, LAMC3, LANCL2, LARGE1, LARP7, LARS2, LCAT, LCT, LDHB, LENG1, LIMD1, LIN7B, LINGO1, LIPK, LLGL1, LLGL2, LMBR1, LMO7, LMTK1, LMTK2, LPAR3, LPIN2, LRP1, LRP2, LRP3, LRP4, LRP5, LRP8, LRPPRC, LRRC31, LRRC40, LRRC41, LRRC47, LRRC4B, LRRC7, LRRC8B, LRRN2, LTBP1, LTN1, LUZP1, LYNX1, LZTR1, MACC1, MACF1, MAD1L1, MADD, MAGI2, MAMDC4, MAML2, MAN2A1, MAN2A2, MAP1A, MAP1B, MAP2, MAP3K1, MAP4, MAP4K4, MAP6, MAP7D1, MAPK1, MAPK4, MAPK8, MAPK8IP1, MAPK8IP3, MAPKBP1, MAPT, MARK4, MARS2, MAST1, MAST2, MAST4, MAT1A, MAU2, MBD5, MBNL1, MBP, MBTPS1, MCAM, MCM4, MCOLN3, MDH1, MDH2, MDM2, MDN1, MED13, MED13L, MED16, MED19, MEGF11, MEP1B, METTL16, MFHAS1, MFRP, MGAT5B, MIB1, MICAL2, MINDY2, MINK1, MKI67, MLH1, MMP16, MMP24, MMP8, MMRN2, MON2, MOV10, MPDZ, MPG, MPHOSPH8, MPHOSPH9, MPO, MPP2, MPRIP, MR1, MRC2, MRTFB, MSANTD2, MSH6, MSL2, MST1R, MTCH2, MTCL1, MTCL3, MTF1, MTG2, MTHFS, MTMR12, MTMR2, MTMR4, MTMR9, MTOR, MTRFR, MTSS2, MUC16, MUC17, MUC2, MUC4, MUC5B, MUC6, MUSTN1, MYADML2, MYB, MYBBP1A, MYBPHL, MYCBP2, MYH10, MYH11, MYH14, MYH7B, MYH9, MYL6, MYO10, MYO15A, MYO16, MYO18A, MYO18B, MYO1A, MYO1D, MYO1E, MYO5A, MYO6, MYO7B, MYO9B, MYOF, MYOZ2, MYT1L, N4BP2, NAB2, NACA, NACAD, NAGA, NALCN, NAPA, NAPB, NAPG, NAPRT, NAV1, NAV2, NAV3, NAXD, NBEA, NCAM1, NCAM2, NCAN, NCAPD2, NCDN, NCK1, NCKAP1, NCOA1, NCOA2, NCOA6, NCOR1, NCOR2, NDRG2, NDRG4, NDST1, NDUFA10, NDUFA13, NDUFA2, NDUFA6, NDUFB7, NDUFS1, NDUFS2, NDUFS3, NEB, NEDD4, NEFH, NEFM, NEK1, NEK4, NEMP1, NEURL4, NF1, NFASC, NFATC3, NFIA, NFIC, NGEF, NHSL1, NIBAN2, NIPAL3, NIPBL, NIPSNAP2, NISCH, NLGN1, NLRC5, NLRP1, NLRP6, NLRX1, NME1, NME8, NNT, NOC2L, NOL6, NOLC1, NOS2, NOS3, NOSIP, NOTCH3, NPAS2, NPEPPS, NPFFR2, NPRL2, NPTXR, NR0B2, NR2E3, NR3C2, NRCAM, NRIP1, NRN1L, NRXN1, NRXN2, NRXN3, NSD1, NSD2, NSFL1C, NSMF, NSUN7, NT5C2, NT5DC2, NTRK2, NTRK3, NUAK1, NUMA1, NUP133, NUP210, NUP37, NUP42, NUP54, NUP98, NVL, NWD1, NXPH4, NYNRIN, OBSCN, OBSL1, ODF2L, OGDH, OGFOD2, OPA1, OPLAH, OPRL1, OR10Z1, OR11L1, OR52E6, OR5AC2, OR5M1, OR5M9, OR8H1, OSBPL3, OSBPL9, OTUD7A, OTUD7B, OXCT1, OXR1, P2RY2, PACS1, PACS2, PAG1, PAICS, PAK6, PALM, PALM2AKAP2, PAPPA2, PAQR8, PARD6A, PAX5, PBRM1, PBX4, PBXIP1, PCCB, PCDH1, PCDH7, PCDH9, PCDHA1, PCDHA10, PCDHA13, PCDHA2, PCDHA3, PCDHA4, PCDHA5, PCDHA6, PCDHA7, PCDHA8, PCDHA9, PCDHAC2, PCDHB16, PCDHB4, PCDHGA12, PCDHGC3, PCGF6, PCLO, PCNT, PCNX1, PCNX2, PCNX3, PCOLCE, PDCD1, PDCD11, PDCD6IP, PDE2A, PDE3B, PDE4B, PDE4DIP, PDE8B, PDGFD, PDHB, PDLIM1, PDS5B, PDZD2, PDZD8, PEA15, PEG3, PER1, PEX1, PEX5L, PFKL, PFKM, PFKP, PGAM1, PGAP6, PGD, PGM2L1, PHC2, PHETA2, PHF12, PHF19, PHF2, PHF20, PHF3, PHGDH, PHLDB1, PHYHIP, PI15, PI4KA, PIGQ, PIK3C2B, PIK3CB, PIKFYVE, PIN1, PINK1, PITPNM1, PITPNM2, PITPNM3, PIWIL4, PJA2, PKD1, PKDREJ, PKM, PKP4, PLA2G15, PLCB1, PLCB2, PLCD4, PLCH2, PLCL1, PLCL2, PLD3, PLEC, PLEKHA4, PLEKHA6, PLEKHA8, PLEKHH1, PLEKHO1, PLOD3, PLXDC1, PLXNA1, PLXNA2, PLXNA4, PLXNB1, PLXNB2, PLXND1, PM20D1, PMFBP1, PML, PNISR, PNPLA7, POGZ, POLL, POLQ, POLR2M, POLRMT, POMT1, PPARGC1A, PPFIA1, PPFIA2, PPFIA4, PPIP5K2, PPM1D, PPM1E, PPP1CA, PPP1R12A, PPP1R13B, PPP1R15B, PPP1R26, PPP1R7, PPP1R9B, PPP2R1B, PPP2R2C, PPP2R3A, PPP2R5B, PPRC1, PRAMEF12, PRCP, PRDX2, PREX1, PREX2, PRICKLE2, PRKAR1A, PRKAR2B, PRKCB, PRKCG, PRKD1, PROS1, PROX2, PRPF39, PRPF8, PRPH, PRR12, PRRC2C, PRRG2, PRSS38, PRUNE2, PSAP, PSAPL1, PSEN1, PSG2, PSKH1, PSMB10, PSMD6, PTAFR, PTCH1, PTGES, PTGES3L, PTGIS, PTGR1, PTK2, PTK2B, PTK7, PTPN11, PTPN23, PTPN3, PTPN5, PTPRD, PTPRF, PTPRG, PTPRJ, PTPRK, PTPRM, PTPRN2, PTPRS, PTPRT, PTPRZ1, PUM1, PUM2, PUS7, PXDN, PYCARD, PYCR3, PYGB, PYHIN1, R3HDM1, R3HDM2, RAB1A, RAB3GAP2, RABL6, RAD54L2, RAI1, RALGAPA1, RALGAPB, RALGDS, RANBP10, RANBP17, RANBP6, RANGAP1, RAP1GAP, RAP1GAP2, RAP1GDS1, RAPGEF1, RAPGEF2, RAPGEF4, RAPGEFL1, RASGRF1, RASGRP1, RB1, RB1CC1, RBL2, RBM27, RBMS3, RC3H1, RC3H2, RCN3, RDH8, RECK, REEP2, RELN, RERE, REST, REV3L, RFTN2, RFWD3, RFX2, RFX8, RGMA, RGS12, RGS22, RGS6, RGS7, RHBDF1, RHOBTB2, RHOT2, RIC1, RIC8A, RIF1, RILPL2, RIMBP2, RIMS1, RIMS2, RIPOR1, RNF123, RO60, ROCK2, ROS1, RP1L1, RPH3A, RPL14, RPN1, RPRD2, RPS19, RPTOR, RPUSD3, RRP12, RRP1B, RTF1, RTN1, RTN3, RTN4, RTN4R, RTN4RL1, RUFY3, RUSC1, RUSC2, RYR1, RYR2, RYR3, SACK1C, SAFB2, SALL2, SAMD4B, SAP130, SAP30BP, SASH1, SAXO6, SBF1, SBF2, SBNO1, SCAF1, SCAP, SCARB2, SCCPDH, SCN1A, SCN2A, SCN8A, SCNN1G, SCP2, SCRIB, SCRN1, SCUBE2, SDCCAG8, SDF4, SDHA, SEC14L1, SEC16A, SEC23A, SEC24D, SEC31A, SECISBP2L, SEMA4G, SEMA6A, SERPING1, SESN2, SETBP1, SETD2, SETD5, SETDB2, SETX, SEZ6L2, SF1, SF3B1, SFXN1, SFXN2, SFXN5, SGIP1, SGSM2, SGSM3, SH2D3C, SH3BP4, SH3GL1, SH3GLB2, SH3RF3, SH3TC2, SHANK1, SHANK2, SHANK3, SHKBP1, SHMT2, SHROOM1, SIPA1L1, SIPA1L2, SIPA1L3, SKI, SLC12A4, SLC12A5, SLC12A6, SLC13A1, SLC19A2, SLC22A9, SLC24A2, SLC25A12, SLC25A13, SLC25A18, SLC25A39, SLC26A5, SLC26A9, SLC27A4, SLC2A1, SLC2A10, SLC30A5, SLC32A1, SLC34A1, SLC35G2, SLC38A7, SLC39A5, SLC39A8, SLC45A1, SLC4A10, SLC4A11, SLC4A2, SLC4A3, SLC4A4, SLC5A1, SLC5A7, SLC6A1, SLC6A13, SLC6A17, SLC6A3, SLC7A6, SLC7A6OS, SLC7A7, SLC8A1, SLCO1C1, SLFN5, SLITRK5, SMAP2, SMARCA2, SMARCA4, SMARCC2, SMCHD1, SMG1, SMG6, SMPD3, SMTNL1, SNAP91, SNAPC5, SND1, SNORC, SNPH, SNRK, SNTA1, SNTG1, SNX19, SNX27, SNX5, SNX9, SON, SORBS2, SORCS1, SORL1, SORT1, SP7, SPAG17, SPAG9, SPARCL1, SPATA13, SPATA22, SPDYC, SPECC1, SPEG, SPEN, SPHKAP, SPIB, SPIRE1, SPMIP8, SPOUT1, SPP2, SPRED1, SPRN, SPTAN1, SPTB, SPTBN1, SPTBN2, SPTBN4, SPTBN5, SRBD1, SRC, SRCAP, SRCIN1, SREBF1, SREBF2, SRGAP3, SRPK2, SRPRA, SRR, SRRM2, SSBP3, SSH2, ST3GAL3, ST3GAL6, ST7, STAB1, STAC2, STAC3, STAG1, STAP2, STARD13, STARD9, STAT2, STAT6, STIL, STIMATE, STIMATE-MUSTN1, STIP1, STK10, STK11, STK25, STK36, STOM, STOX2, STRN4, STT3B, STX1A, STXBP1, STXBP5, SUCLA2, SUGP1, SULF2, SULT1B1, SUPT16H, SV2A, SV2B, SVIL, SYMPK, SYNCRIP, SYNE1, SYNGAP1, SYNGR1, SYNJ1, SYNPO, SYNRG, SYT5, SYVN1, SZT2, TAC3, TAF1C, TAF5, TANC1, TANC2, TAOK1, TAOK2, TAS2R10, TAS2R3, TATDN2, TBC1D10B, TBC1D14, TBC1D23, TBC1D24, TBC1D2B, TBC1D5, TBC1D9, TBC1D9B, TBR1, TBX18, TBX6, TBXA2R, TCAF1, TCF20, TCF25, TCF3, TCF4, TCF7L1, TCP1, TCP11L2, TCTN2, TECTA, TEKT1, TEKT5, TEP1, TET1, TEX15, TFAP2D, TGM1, TGM2, TGM3, TGM6, THBS1, THBS3, THOC7, THRAP3, THSD7A, TIAM1, TINF2, TJP1, TJP2, TLE1, TLE3, TLN2, TLR3, TLR5, TM4SF19, TM6SF2, TM9SF4, TMCO6, TMEM132A, TMEM151B, TMEM201, TMEM219, TMEM41A, TMEM63B, TMEM87B, TMEM8B, TMOD2, TMPRSS12, TMPRSS2, TMTC1, TMX2, TNC, TNIK, TNK2, TNKS, TNKS2, TNR, TNRC18, TNRC6A, TNRC6B, TNRC6C, TNS3, TOGARAM1, TOLLIP, TOM1L2, TOMM70, TONSL, TOP3B, TOPORS, TP53I13, TPI1, TPR, TRAF7, TRAK1, TRAK2, TRANK1, TRAP1, TRAPPC10, TREM2, TRH, TRHR, TRIL, TRIM17, TRIM2, TRIM32, TRIM37, TRIM6, TRIM8, TRIO, TRIP12, TRMT61A, TROAP, TRPC4AP, TRPM1, TRPM3, TRPM5, TRPM7, TRPV5, TRRAP, TSC2, TSC22D1, TSHZ1, TSHZ2, TSKS, TSNARE1, TSNAXIP1, TSPAN17, TSPEAR, TSPOAP1, TSPYL4, TSR1, TTBK1, TTBK2, TTC28, TTC3, TTC4, TTC7B, TTF2, TTK, TTLL7, TTN, TTPA, TTYH1, TTYH3, TUB, TUBB3, TUBGCP5, TULP4, TXNDC5, TYW5, UACA, UBAP2L, UBE2O, UBE3B, UBE3C, UBN2, UBR2, UBR3, UBR5, UBTF, UFL1, UGGT1, UGT1A3, UGT2B10, UIMC1, ULK1, ULK2, UNC13A, UNC13C, UNC5A, UNC80, UQCRC1, UQCRC2, URB1, URB2, USF3, USH2A, USP15, USP24, USP32, USP34, USP40, USP5, UTP14C, UTP20, UTRN, VAPA, VAPB, VAV3, VCAN, VCL, VIM, VIRMA, VN1R4, VNN1, VPS13A, VPS13C, VPS13D, VPS18, VPS35L, VPS39, VPS41, VPS45, VRK2, VSIG2, VWCE, WAC, WARS1, WASF1, WASF3, WASHC3, WBP1L, WBP2NL, WDFY3, WDR11, WDR55, WDR6, WDR64, WDR7, WNK1, WNK2, WRN, WWC1, XIRP1, XIRP2, XKR6, XKR9, XPO5, XPO6, XPO7, XPOT, XRCC3, YAE1, YARS1, YES1, YTHDC1, YTHDC2, YWHAB, YWHAG, ZBTB40, ZBTB41, ZBTB45, ZC3H10, ZC3H4, ZC3H7B, ZCCHC14, ZDHHC5, ZEB1, ZEB2, ZER1, ZFHX2, ZFR, ZFYVE1, ZFYVE16, ZFYVE21, ZFYVE26, ZHX3, ZKSCAN5, ZMIZ1, ZMIZ2, ZMYM6, ZMYND12, ZMYND8, ZNF106, ZNF133, ZNF213, ZNF215, ZNF229, ZNF292, ZNF335, ZNF33A, ZNF366, ZNF404, ZNF407, ZNF408, ZNF423, ZNF425, ZNF426, ZNF445, ZNF451, ZNF480, ZNF518B, ZNF530, ZNF536, ZNF540, ZNF551, ZNF594, ZNF607, ZNF638, ZNF644, ZNF700, ZNF721, ZNF77, ZNF774, ZNF804A, ZNF804B, ZNF831, ZNF860, ZNFX1, ZP4, ZSCAN2, ZSWIM6

Column: ddv620.nxml--Gene
Caption: The gene-wide results for all genes with P < 0.001 are given in Table **3**  Gene SKAT-O results (P < 0.001) for SNVs with MAF < 0.1%WDR88DSELDNAJC21DNAH11THAP4PIGGMYCLFAM186BGAB4ANGEL2GPR137
Genes (11): ANGEL2, DNAH11, DNAJC21, DSEL, FAM186B, GAB4, GPR137, MYCL, PIGG, THAP4, WDR88
